Gene lists read by software from the paper's tables and supplementary files (Rummagene). Names were converted to human gene symbols, whatever the organism studied; row order is not kept.

Genes (28): PCSK9 CLDN14 IL1A MUC13 CXCL1 MT1F MT1G GH1 FABP3 CXCL2 IL21R IL36RN ID1 CYSLTR2 RGS9 GPR84 IL1B ELF3 ALPK2 POU2F2 SLC16A6 IL24 CSF3 ADH1B GPBAR1 LIPG PGAP3 IBSP
Column: pone.0320427.s003.xlsx-S1_Table-Table_S1_Differentially_Expressed_Genes_p_0_05_between_PGAP3-transfected_ASM_vs_Expression_Vector_Controls_after_24_Hours

Genes (27): FABP3 CYSLTR2 PCSK9 GH1 MT1G CSF3 IL21R IL1B ELF3 IL24 MUC13 LIPG MT1F GPR84 CXCL2 RGS9 CXCL1 ADH1B IBSP SLC16A6 IL36RN POU2F2 PGAP3 IL1A CLDN14 GPBAR1 ALPK2
Column: pone.0320427.s003.xlsx-S1_Table-Unnamed_10

Genes (2095): RHOBTB1 GSTO2 ELN FLRT3 KLHL30 C4B FAM171A1 RASSF1 EPCAM BDNF ARSB TAGLN3 CCDC61 FLNC ICAM1 AIF1L FAHD2B ADAM22 RNF144A PLCXD2 RPL22L1 GALNT12 TMEM233 HSPA5 SAA1 TMEM100 RANBP3L ATP8B3 PAQR6 OCLN CORIN CSDC2 TXNDC2 TTC9 ECM2 TK1 KCNH3 PITPNM3 RENBP C2CD4D PEAK1 XIRP1 B4GALT1 PRELP EEF1G BCL11A SERTAD4 KCNF1 ZNF630 CERS4 IFT70B CAVIN2 CACNB2 TXLNB IL36RN DNAH5 KCNJ14 CYP11A1 SHF TCN1 IER3 GPRASP1 PRKN FSBP FST CXCL10 YPEL1 BEX1 ANKRD65 PRDM6 C3 VWF ADAM12 SPTAN1 ACOD1 SCPEP1 KIF23 MORN4 NFE2 CAPS EBLN2 GRIN2A KCNC3 RGMA CTSC PCLAF ZNRF3 CD70 RNF43 ABCA3 BMAL2 DUSP16 PPP2R2C DPT SCAMP5 IGF2BP1 RELN POU2F2 CTH PRSS21 MMP12 EEIG1 NUDT7 GPER1 SYT13 EYA1 CCL7 SYT8 TMEM255B SP6 PRKCZ IRF4 TMEM25 NCAPG CDCA2 PDZD4 CCDC200 SLC36A4 FOSB GPR137C MAP3K8 SOX11 FCRLA ADGRF5 NLGN1 CENPH TGFBI THSD7A CEMIP TLE2 INTU SLC38A3 FDXACB1 ACTG2 C9 IL6 INAVA NOCT YPEL3 LFNG DERL3 SLC46A3 PDE4D ANKS1B BEAN1 TFPI2 PIK3C2B LYNX1 TSPYL4 PCK1 HAPLN3 VWCE BTBD8 LRRC37A TCN2 TACSTD2 CLCF1 ADAP2 SLC7A1 ALDH1L2 HACD1 TNNT1 SLC4A3 KCNJ12 DDR2 ANKRD1 ADHFE1 TFEB PTPN6 RASD2 CD93 IFNB1 UBE2C CLYBL PLTP VTN E2F8 TFAP4 PLCG2 TMEM42 FHL1 SPIRE2 CENPM HDDC3 CCND2 MDK KBTBD8 ANK1 KCNN4 TMEM81 ATP23 CCDC74A DOK7 ASTE1 ACLY PLEKHH1 PDGFRL CYP27B1 DNAJC1 NPNT CERKL TPD52 SFTPB HDIP1 NPR1 CBX7 ATAD3C TJP3 PTP4A1 IFI27 TEX9 SAMD12 GRIA3 TLR5 SGPP2 ZKSCAN7 AREG RARRES1 IBSP OGN NEIL1 PLEKHH2 DNAJB9 CD55 IL23A IGSF3 TPM1 PLEKHS1 PCDHGA3 NOVA2 PDE6B TNFSF18 TMEM145 CD1D PARD6A TFCP2L1 SLIT3 PGM2L1 CDH23 BAIAP2L2 MANSC1 QPCT TRAM1L1 TMEM177 KCNJ8 ITGB4 UGT8 PRCD DOCK9 TXNRD1 SCNN1A CAP2 DUSP1 CCN5 CSGALNACT1 ADAM23 PDE3B B4GALT6 DYSF BCHE EME1 PLAC9 SLC37A2 IL33R MUCL1 EFNA5 CDC42BPG ZNF766 HMGCS1 COL5A1 KIF26B ZNF253 TUB ST6GALNAC3 CRIP2 STS FZD3 GPR180 GUCA1A APOA1 MPZL2 MRPS24 SGO1 PTPRJ MEOX2 LAMC3 ZFP36 SHANK2 F2RL2 TSPOAP1 PDE10A TTLL1 DUSP8 CLEC3B TSPAN33 CATSPERT STIL ODAD4 COL9A3 ADCY10 FAM131B GAREM1 ANK2 GCHFR IL34 FAM78B CHN2 GJA4 BCAT1 NBEA FNDC5 NCMAP GPRC5A AKAP19 CDH4 CYP4X1 GALNT14 TRIP13 HAS3 ACRBP STXBP2 VANGL2 GPRASP2 TMTC1 MAP10 FAM241B SBSN SLC49A3 CDC25A RAB6B ALG10B MAN1C1 SLC13A4 TNFRSF10D ARRDC4 GAS2L3 RNFT2 GIPC2 PCSK9 TSPAN11 DBP LHFPL1 SLFN11 SAXO3 SNAP25 ZNF18 STK17A GRB14 B9D1 LIPE LOC122526780 SPOCK3 FHIT SAT1 PRR4 CCNB1 TENT5B TLNRD1 ZNF334 SFRP1 TP63 ZP3 CYP7A1 SPTBN2 LRRIQ3 KIAA0825 CLIC6 RNF122 SEPTIN3 AP1S2 ASCL2 IRX1 ABCC1 KBTBD3 MT1F ALDH5A1 DDX21 ISL1 F2RL3 SLC1A1 CITED4 PLXDC1 ACOT11 SLC27A1 DCLRE1A PLXDC2 RCAN2 PRKCH ANO1 INSYN2A NRROS EPHA5 PRC1 ISLR GALNT16 AK7 FUZ ARAP3 TMCO6 HSD17B8 NCKAP5 CTSH SGK1 CAPN11 TMEM151A MMP3 VGF SLC26A8 SLC8A3 SLC47A1 FYB1 CFB DHRS3 KNL1 CDC6 STX11 CDH20 SLC16A9 PRG4 ANKRD23 STC1 DUSP4 FSTL1 ANXA5 ACP5 MUC13 ANO9 PRR11 CCNJL SOX21 C3orf52 IMPG2 CFD CCNO PRPF40B OSR1 OSBPL7 PRR15 SMCO2 USP43 ZNF578 CAPN12 ASPM CAND2 PLEKHA7 TRABD2A SHISA3 LIN7B GPC5 ZMYND12 ABLIM2 GJA3 ERMN SHCBP1 ELAPOR2 LDAF1 CD24 TNRC6C CATSPER1 LNP1 CUL4B IRF6 RRAD EVA1A KIF4A CCDC9B TESMIN ZNF608 ALDH1A1 SCG2 ZMAT1 PTHLH CYYR1 MT1A ANKRD45 EPHX2 KMT5C STXBP6 ALK IL1A CCDC85C BEGAIN MAN1A1 SHC3 PPP1R14A KLHDC7B STK33 SLC6A14 P4HTM MAGEE1 MYO15B RHCE OPN1SW TWIST2 TNFSF13B TSTD1 HSH2D PPP1R15A FGD6 AGTR1 KCNE4 ACSL4 L1CAM LGALS3BP VCAN LAMC2 PABPC5 RRAGD PIK3R3 NBEAL2 SCUBE2 CCL8 PDE3A LIPT1 SYTL1 CPAMD8 TINCR PHGDH DCST2 BZW1 TRPM8 KRT39 VAT1L FAM78A COL19A1 TFAP2A SLC6A9 DNAJB5 RSPO3 MSLN SLC26A4 RGCC MMEL1 LRCH2 SLC39A7 WDR97 FBN2 DSC3 DCHS1 CDH19 KLRC2 ASPN FCMR PAPPA2 NEURL1 TSLP ROBO2 CELF2 CIMAP1B HERPUD1 RASD1 CACNA1I INPP5D SERPIND1 ASTN2 ADGRF4 EYA4 CFI PTGER3 TRIM45 GCG DSG2 IGFBP5 ACVR1C THY1 PER2 DMD FKBP14 TSNARE1 ZBTB7C PCDHGA4 REC8 BAIAP3 DTNB SLC45A3 HSPA6 BLNK GBE1 UGDH LRCOL1 LRRC15 NKAIN1 ETS2 IL12A TTC6 OPLAH MYPN GNAZ ZNF397 RPS10-NUDT3 HAVCR2 ALCAM EPHB3 ITGA2 RHPN1 GALNT5 CREM PKP3 KRT14 GABBR2 PGM3 DEPTOR TLE6 KCNS3 KCNK6 CECR2 LRRC75A SOX8 ORC1 MATCAP2 CDCA8 GRIK1 ZNF429 ANKRD18A EID2B ZNF396 CCDC121 POP1 APCDD1 ZNF362 RERG CLIC2 CXCL3 PLCH2 HPD MCF2 KIAA1755 PTGDR DNAAF3 ASB16 RIBC1 EPN3 KIFC1 ALOX5 SMOC1 ANXA3 MCM10 UGGT1 ENGASE H2BC18 IL36R ZBED8 IL18BP C10orf90 SLC25A10 H4C3 MISP3 AJUBA TMPRSS9 CXCL9 PODXL CA5B ANKRD6 LCP2 PRRT1 B3GALT9 SDCBP2 PAFAH1B3 NFATC2 HRCT1 FASN TMEFF2 RAB11FIP4 H4C12 MACROD2 ST6GALNAC5 MCOLN2 PER3 ADAMTS8 LBH STPG1 SLC3A2 TCHH PRKAA2 HCN2 GALNT6 CGB7 PLK1 ZNF624 CHI3L2 ZNF774 WDR62 CNTNAP3C SEC24D SLC19A2 CDKL2 PCDH19 MAP3K1 KRT23 PCDH1 TYSND1 CELSR1 RGS20 H1-4 PKP2 CRABP2 OMD ARHGEF35 STK32A GLI1 CYP24A1 CEACAM1 LRRK2 MAPK15 GCKR CHDH ID4 PFKFB3 MAF CSRNP1 GRAMD2A ARHGEF16 CDC25C ECHDC3 MLPH TMEM254 C6orf141 FBF1 PTX3 NR4A3 FRMD4B S1PR3 P2RX6 KIF20A CCL11 ZNF763 CDCA5 CRACDL MYO5B FOXM1 RAB27A KRT17 EFHD1 ITGAE UPF3B FUNDC2 ESPL1 DGAT2 GPC2 CIROP FGFBP2 RHOU FAM124A HLA-DMA RETREG1 TGFBR2 GINS4 SAMD11 PODN SEPTIN4 LGR4 NPHP1 ZNF285 ADAMTS15 TGFA L3MBTL4 RHCG SSTR1 KRT5 COLEC12 PYROXD2 NRK KCNQ5 CCDC150 ABL2 CLCA2 LIPA EPHX4 AKR1C1 CSPG5 METTL27 ITPRIP IGFBP6 FOXO1 CORO2A MAP2K6 AJAP1 ARHGEF3 KCNE5 PTPRC SYT12 ADCK2 H4C5 PDIK1L SCIN TNFRSF11B ZBP1 SLC6A15 GPD1 CENPA FAM227A DCN PTTG1 FAM107B MAP4 DLGAP5 MAGT1 IGSF9 ATP6V0E2 OLFM2 NR1D1 LRRC32 COL4A4 IGFBP1 EGFL7 CASS4 TNFAIP6 ABI3BP CPXM2 ADM PPP1R1B DIAPH3 TMEM204 SLC16A13 ZNF804A LOC102724428 NHLRC1 SEMA6C SCNN1D PRSS27 GPX3 S100A4 CD34 APOC1 NUDT14 NXPH4 SLC38A4 PPP1R1C PXMP4 SYN1 FBLN2 MMP28 TSLIG3C NOG DSC2 IL13RA2 ZNF333 HTR1B DUSP7 PPARG USP6 TBX1 LOX WNK4 NRGN ZNF844 TTC39A COL1A2 APBA2 TMEM106A INPP5J ADAMTS1 ACTR3C CCL5 ARMH4 GBP7 SLCO2A1 ZNF185 SLC9B1 PPP1R9A CCDC28B HMGCR IDO1 CYSLTR2 MMP10 CFAP46 CREB3L1 SORT1 ADH1B RGS12 NPM2 PRR5 AKAP12 SPTBN4 FAM222A PAXX ADAMTS4 H4C8 SERTM2 HAUS5 TCEA3 GRIP2 IL18R1 IL1RN LCN2 CENPK ACBD4 EZH1 SCARA5 CLMN PAK3 ST8SIA4 HSD11B1 MISP OPRL1 ANLN VDR MOCOS BOC TAGLN GATA2 PABPC1 HAND2 FOXF1 DMKN NPAS3 KCNAB3 B3GNT5 EGLN3 TXNDC16 FAM162B AADAC CXCL5 ALDH3A2 TSPAN2 KIF2C NGFR MEST SMIM1 IRX2 FADS1 LITAF GLA LSMEM1 BMP4 SERPINF2 HSPG2 PLPP4 ABCC2 CKB OMA1 BUB1 PDPN TNFRSF10C RUMY1 TVP23C-CDRT4 SLC60A1 TMC1 FGL2 RASL10B SDHAF4 KANK3 CDC50B SLC25A18 SLAMF8 JAM2 IRX5 HHAT RPSA SULF2 GPC6 TESC PLAT TFAP2C C1orf116 FPGT-TNNI3K ACCS SLC19A3 CLMB MUC5AC DDIAS FOLR1 MMP23B CNKSR2 RAD54L CCR7 ITGA6 SLC16A12 MESP1 MC1R ANKEF1 LIMK2 IL17RD IL21R EBF2 TUBB2B C5 BDKRB1 AKR1B1 CLTRN DIPK1B LRRC20 BDH1 SLC9B2 NEDD4 MAMDC4 SPACDR RFESD SLC25A23 PCSK1 CYTH4 CA2 MARVELD2 ANXA2R CHAD RNF212 SPEF2 MAGED1 SP140 TNFAIP3 ZNF433 COL3A1 CREB3L4 JPH2 PCED1B FCRL6 MPZL3 SCN1B SPANXN4 PLPPR4 LRP1 TLCD4 PTGES RND3 CRISPLD2 HMMR ATP2B4 ZC3H6 CPVL ENPP1 ROBO4 PTGS1 CFAP91 CD180 ACO1 PLEKHG3 MTX3 HLA-B PODNL1 SERPINB2 DTX1 GRAMD4 CHST15 SLC2A9 TSHZ2 TUBB2A CFAP299 DLGAP1 ATG16L2 CXCL6 ZSCAN31 CKS2 GNG7 ACACB ABHD17C HYAL3 CHAC1 DSEL LSAMP GH1 SPMAP2L H1-2 TNFRSF21 SMPDL3B RP1 SEC14L4 NUDT6 SPON1 ESRP2 GDF6 MYBPH NCAM1 DNMBP NCAM2 CPEB2 ANGPTL1 LSP1 SFMBT2 ZNF681 TMCC2 SLAMF9 GPR160 GATA3 GBP3 ST3GAL6 FGF1 ACKR3 SAMD13 NYAP1 MEDAG ZNF365 JPH1 BCO1 PAWR EPB41L3 STK32B NKX3-1 ADGRG1 CCIN NME5 ELAVL2 COL27A1 RAET1E ROGDI DRC11 KCNN3 RGS1 RIMS3 GTSE1 GEMIN8 SEMA3D SCRG1 NR4A2 PKP1 GGT1 KTN1 KRT15 EMB S100B VWDE CCNP KRABD2 S100A3 PNPLA7 CREB5 SYCE1L HSPB6 CLSPN HAP1 IRX4 TM4SF18 TROAP CST6 NOXA1 TOP2A DHRS11 CFAP263 KYAT1 TG COL12A1 ST6GAL1 NPPC KRT86 HES4 KRT19 ENPEP TAF13 MSC TMEM178A MICALL2 PYCR1 ANGPTL5 RNF144B COPS8 PRLR TPRG1 BUB1B PAQR4 LRFN1 LGR6 SACK1F SPARC IL36B STX1B EPHB6 TLX1 ZFP92 CPEB4 MFAP5 LAMA2 PAX9 RASL11A MKX LIF RNF112 MYOM3 SEC14L5 MGP GK SLC39A14 ADGRF1 FOXC1 ICA1 RARB SH3PXD2A MYH7 PLPP6 SLC7A5 LMAN1 SPEG TMEM8B TMEM171 KLHL15 NUF2 TNC OTX1 EDN1 NOX4 KCNIP2 MCAM DNMT3B CENPF AFF3 IL1RAP PF4V1 NR6A1 PRICKLE1 PDZK1IP1 TMED7-TICAM2 INSIG1 NR3C2 SELENOP CILP2 CLDN11 SPHK1 RASEF SPP1 EDN2 VAV3 DES LRP5 RGS4 ZNF658 RAD51 JMJD7-PLA2G4B C1QTNF5 MMP11 PBK RSPO2 DUSP23 SLC67A1 EFNB2 PDE4B PNMA8B SKA3 RBM44 PALM2AKAP2 C11orf96 MCTP2 RCN3 RUFY4 SHISA9 SPTBN5 ZNF460 RASSF8 TF SPATA17 AKR1C2 NOVA1 G0S2 PCSK4 HM13 SH3TC2 SCN7A ROBO3 LY6K PRRG4 NDRG4 VAMP8 ADH1C TBX6 PPP1R3C DKK3 FLT1 KHDRBS3 FAM86B1 IGDCC4 SLC47A2 SLC5A3 NAP1L3 C3orf70 C1QTNF12 SHC2 BLVRB CELSR2 CXADR CYP26B1 RND1 GGT5 DIRAS3 GPSM3 GAS7 ZACN LRFN5 CENPI CDHR3 VWA5A ZNF19 CD248 ALDH2 CTF1 NDUFV2 CR1L MAP1A LOXL3 AQP5 CORO6 ACKR4 FAM180A PABPC4L CDR2 ID2 C11orf86 IGF2 PTPN20 FICD NHSL2 SCN9A C2CD4B HLA-DOB RAB7B SLC2A6 KCNE1 PDK4 ZBTB3 KRT81 ZNF214 MAP2 LCTL IL11 TMEM107 MAB21L2 OSR2 TP53TG5 LRRC2 RGS9 FOLR3 MIA LMTK3 POLQ PARPBP CNTNAP3 HJURP KLHDC9 MTHFD2 INHBA OIP5 PMEPA1 C1orf74 RRBP1 AGMO PLPP1 IGSF10 CGREF1 LRRC8C SULT1C2 SLC16A14 CFAP54 IFIT1B CCDC18 CALU PNMA8A TNS3 GYG2 CLDN4 VWA3A CD200 SPAG8 CAMKK1 SACK1B FNDC1 INKA2 PAX6 APOBEC3B HOXB5 TNFRSF9 BCAT2 CLDN5 HEPH WNT7B EPHB4 ARG2 MCF2L2 GRIP1 C15orf62 CCDC159 A2M CFHR3 TTL CCDC74B PAPPA ZNF233 NCF2 SVEP1 NPTXR KIF6 VMAC ABHD2 ALDH18A1 ARL4C TBC1D8B PLP1 LPAR3 CIRBP MAP3K9 ISM1 ST8SIA6 WNT2B POSTN ENPP2 DNAL4 CLMP PAPSS2 UCHL1 ZNF449 TMSB4Y ARHGAP6 ODAD1 MMP15 INHA SLC66A3 IL33 LIMCH1 MGLL KLK10 KDELR3 RARRES2 MAMSTR EVPL SEMA6A TRIM9 NANS COL5A3 GADD45G GOLGA4 CHST3 CRIP1 TNFSF15 TNFSF10 CADM1 GLB1L3 GASK1B SIX2 CEP55 ESM1 EGR1 SPINT1 SPECC1 ZC3H12C PGAP3 FAXC TRIL EPPK1 COL22A1 BRCA2 FBN1 C2CD4A MYOZ3 TACR2 FILIP1L TSPAN13 CXCL8 SCUBE3 EIF2AK3 AMIGO2 TRIB2 CPZ TC2N NKX2-1 PTGIR DOK5 ZNF442 ADAMTS9 GRB7 PAQR5 GLIS3 NGEF TMEM17 EDNRB B3GALT1 SLC37A1 FZD7 SMARCA1 NIPAL4 EGR3 STRBP SLC27A6 DUSP19 DKK2 RIPK2 MASP1 SERPINB4 EPHA7 ITGAV IVNS1ABP NCR3LG1 MDFI CFAP58 LRRN1 ID1 CPE RCSD1 ZNF860 MGAT5B SMOX SH3RF2 AURKA CHL1 STN1 TPX2 DMRTA2 CMTM8 DUSP2 PITX1 IL1R1 WTAP BCL2L11 MEGF6 PTPRU MTMR8 PEX11G TMEM200C TNS4 SYTL5 IL17RE H2BC6 GNA15 GCNT2 SPTSSA ITGA4 TXNDC5 CNN2 CYP2S1 DMTN NEFH TDRKH LYPD1 FN1 IQANK1 ASS1 EHHADH GALM CRADD SNORC ITGB8 RBM38 PTPRZ1 NCAPH KCNK15 ACVR2B CDH3 RTL10 COL13A1 PLCB1 DAW1 ACP6 TMPRSS5 CYTL1 H1-3 IFNLR1 SRM PTP4A3 C14orf93 KHK HSD17B14 FAM90A1 PLA2G4B SLC9A3 HMOX1 RBP1 NUP210 CACNB3 CCL20 MSX1 ACSS1 PTDSS1 POLI SCHIP1 NUSAP1 CDH6 SH2D2A GFPT1 KDR EREG GPBAR1 HMGB3 KIAA0040 SCN4B DPYS MYCBPAP C2orf66 COL10A1 KIF18B DUSP10 ACE KIF5A MYO1D DUSP5 PDZK1 C17orf100 CBX2 H2AC8 MYBL2 FGF7 PTGS2 EIF1B CCBE1 SOCS2 CHST6 EPB41L4A GLRB LDLRAD2 LEP HIVEP2 WDR31 NID2 ANXA10 FGFBP1 IQGAP3 SP4 XPNPEP2 SDR42E1 MGAT4A FUCA1 PXDN SLC16A11 ST3GAL1 MINAR1 ZNF732 KLF10 GFAP PAIP2B CYS1 DPYSL4 ICAM5 ADAMTS2 ALDH3A1 PLSCR2 SSTR2 GPRC5B RAB17 RTN1 DAPK1 ERRFI1 HEATR4 FRRS1 NLRP10 ALS2CL PITX3 ISM2 CPNE4 CACFD1 PI16 DUSP6 NEK2 MARK1 VSNL1 ANGPTL2 RSPO1 MYH15 ENTPD2 PICK1 SRPX2 CLBA1 CLEC2D SACK1D PCSK2 CCDC80 ARTN PDGFA NUAK1 RRAS2 AHI1 PNCK TNFRSF8 PC ABCA9 GPR39 SORBS2 DEPP1 ERBB3 SHROOM2 DNAH10 CARD10 SLFN12L ADRA1B H2AC25 PDE1A PI15 ZFPM2 SFXN2 PARD6B GSAP NRG1 FKBP1A EYA2 SGO2 RTL5 TENM4 RAB3B CRYM CCDC88B APOE FOXA1 DUOX1 BBOX1 CDC42EP3 EPB41 ACTBL2 UNC13A CTSD SLC41A2 C1GALT1C1L SPAG5 CCL2 DNAI3 MYOC LRRN2 FAP CKAP2L CACNA1G CACNA2D3 PRSS35 JUN CCNB2 B4GALNT1 RRM2 BICDL2 HAPLN1 SLITRK6 SLC29A1 RORB CD83 MEP1B FGF20 CDKN3 ELFN2 CHRNA1 IL17D FOXP4 H2BC8 KRT79 C6 ABCC6 CLIC4 CGA FANCE RTL9 FKBP7 ABCB1 CYSLTR1 LRRC61 SIDT1 RCAN1 ZNF704 TNXB DEPDC1 FAM107A CACNA1H ST6GALNAC2 LMO2 DIO2 BPI ABCG2 NETO1 KAZALD1 DACH1 EHF TM7SF2 ERICH3 COL6A3 IFNL1 TRHDE PADI2 ERFE EVI2A CX3CL1 CENPE HIVEP3 LMNTD2 KIF5C NAP1L2 EBF3 MMP13 LIPG KLHL41 GEM IRAK1BP1 WARS1 GLIPR1L2 CCDC88C XG PRXL2A ZPLD1 NWD1 NFKB1 POU2F3 IKBIP FXYD1 CISH PAQR8 VSIG8 CNKSR1 PTK2B KLF6 RPS6KA1 SLITRK4 ITGB2 BHMT2 DRC3 MBOAT1 AFAP1L1 MROH6 PLPP2 KRT16 LYVE1 BCL7A PCSK1N MT1G BMF CNN1 ADGRE2 GRIK2 TTK BIRC5 HEY1 PLEKHB1 PRAG1 MYO5C IQCH SACK1A CCDC188 GPR85 MAFF DRC10 OLFML1 ZFP62 LAMA3 CXCL2 PEAK3 C7 CIITA ITGA11 ERBB4 HBEGF SGCA C1QTNF4 SLAIN1 HEXD SLC16A10 CYP1A1 GIPR TNFAIP2 CDS1 BCL2 TRIM58 ABCB9 KRT75 CSMD2 KIF14 BCL2L2-PABPN1 SOX7 CRLF1 KRT80 MST1R EPS8L1 SYNPO LOXL4 UCN CALCRL LZTS1 CYP51A1 CDO1 DSG3 CD79A NTSR1 NPR3 GGCX SERPINB9 CCN4 SYT1 SLC1A2 FBXO16 CCDC141 SYP MPP7 ADAM8 RASGRF1 LHB VWA1 MACIR LLGL2 BATF SMO AKAP1 HELB INSC IL1B C1orf56 BACH2 KIAA1671 PLBD1 B3GNT2 VSTM2L C19orf33 RAD21L1 ADGRV1 ATP8B4 KCNH5 RPS6KA3 CYRIA PDGFB RASSF10 ARHGDIB RMI2 CDT1 SLITRK1 P4HA3 AKAP5 DCDC1 BMP5 IL18RAP ZBED3 SLC25A47 MELTF TM4SF1 ELFN1 KCNE3 DNAJB4 SAXO2 BMP6 VILL SYNGR3 RP1L1 SOX2 ROR2 INHBB RNF180 CHMP4C PIMREG ATP1B1 SPINK1 RAD54B CREG2 MKS1 RGL4 RAET1G SFN ADGRB2 PLA2G2A PRPH ATP2B1 CACNB4 PLAGL1 EFNA1 KCNQ4 USP53 WSCD1 ITGA3 RBP4 CHCHD10 HGF ZNF713 DHRS9 RAB26 PENK TREH ST20-MTHFS HID1 DGKG NR4A1 NPFFR1 SERPINB5 SLC26A2 SERPINA5 GPR162 SLC16A5 DTNA EPDR1 GSDMC GLUD2 CHRDL1 KCTD14 SIGLEC15 CSRNP3 FABP3 AMIGO1 RFLNB C22orf15 INHBE LRRC37A2 EPGN ADGRG6 ASB9 NALCN ARC IQCC LRRN3 RGS18 FANCF PSMC3IP VWA7 SWSAP1 CCR1 IL24 TMEM217 LGI4 FMO2 FMOD ARHGAP4 NIPAL1 B3GNT7 KRT7 MATN1 SLC2A13 MKI67 ZNF546 INSR UNC5D CLK2 DKK1 C11orf87 OLFML2A ROS1 SPACA9 MGAT5 H2BC7 HYAL1 WNT16 AGMAT SIPA1L2 KRT18 ETNK2 SPINT2 SEC23A HHIPL2 DNM3 RIPK4 NT5DC3 CD74 ARVCF AXIN2 SEC24A MANEAL PTPRR LRATD2 NEFM CD79B KRT8 TMEM184A CDH8 FXYD6 ARHGAP33 ATF3 BCAN COL8A2 ABCA8 DEF6 TDO2 MAP6 SLITRK5 SYBU ARB2A ZSCAN23 ZNF287 FAM193B TRMT9B TINAGL1 PRDM1 MYOM1 ITPKB ELOVL7 TFRC KRT6B TMOD1 PLD1 SGCD PLA2G4C ME1 CCN3 FGF10 LYRM9 AHNAK STRIP2 IL1R2 NPTX1 SCN1A AS3MT TTC22 KLLN SMPD3 ARK2C GDF5 FOXI1 TMEM59L BHLHA15 ZBTB38 LAPTM5 LRRC59 KCNK2 PARP15 RHOBTB2 ERMARD RORC NR2F2 ARL14EPL TYMS PTGDS CDH2 GPR4 NNAT EMP2 PANX1 CDC20 XYLT1
Column: pone.0320427.s003.xlsx-S2_Table-Table_S2_Differentially_Expressed_Genes_p_0_05_between_PGAP3-transfected_ASM_vs_Expression_Vector_Controls_after_48_Hours

Genes (2088): ZACN MARVELD2 CLMP FBN1 SLC6A14 FAM107B BCL2 BCL2L11 COL19A1 GBP7 CACNA1I CHRDL1 TAF13 GRAMD2A NBEAL2 TMPRSS5 LRRK2 FAM86B1 HEY1 TMEM204 ZNF546 CDCA8 SLC7A1 ST20-MTHFS FKBP14 VSNL1 KCNJ8 PIK3R3 WDR31 PXMP4 CENPI IL36RN GDF5 MGAT5 PCSK4 ARC DNAAF3 IRF4 MGP ABCA8 ARHGEF16 IL23A PPP2R2C IGFBP5 CGA PGAP3 TLE6 PDE6B DHRS11 FAM131B PLTP YPEL3 SERPINA5 TBX1 MATR3 CORO2A ANXA2R MKS1 OIP5 RAB7B GGCX IL18RAP FAXC GRAMD4 GBP3 PTPRC PRC1 CCL8 SLITRK4 KLF6 ABHD17C ZNF630 PTP4A1 CLMB RASL11A LRP5 RAD54L FNDC1 CMTM8 KIFC1 KCNIP2 STC1 EPCAM DCHS1 DEPP1 KRT80 ENPEP ZNF19 PLPP6 PCSK9 ITPKB UGT8 SPEF2 ANKRD23 POSTN DUSP2 CORIN DDIAS EBLN2 CALU CYP26B1 OSBPL7 IL1R1 GPR85 ST6GALNAC5 ZNRF3 SYNGR3 EPB41L3 ZC3H12C NRG1 MPP7 PTPRZ1 PDZK1 CAPN12 CYRIA LBH FYB1 TG AKAP1 BUB1 NR6A1 SCPEP1 SERPINB9 SPATA17 ERMN KRT19 PAPPA2 SLITRK1 TMTC1 RSPO1 TMEM107 SLAMF8 NKX3-1 SLC46A3 EDN2 ITGB4 SHISA3 ZNF624 KIF26B SLITRK5 NEK2 ALDH1L2 FGF1 COLEC12 SLC1A1 SEMA3D PAQR8 CRIP1 C2CD4A RASL10B MISP3 CELSR2 HAPLN1 ACRBP FCMR IRX2 GLIS3 DERL3 PPP1R1B ESPL1 TRIM58 HIVEP3 SRPX2 B3GNT2 MYCBPAP COL13A1 GPRASP1 RAB26 GASK1B SLC9B2 SP140 MAN1C1 ITGA4 LRRC37A2 DNAJC1 SPTAN1 ZNF233 TLNRD1 VTN TRIM45 TNFRSF11B PRLR DYSF GADD45G ZNF214 RASD2 FAM90A1 ARK2C IQCH SH3PXD2A PAPSS2 PRKCZ HDIP1 TMCC2 PMEPA1 ZNF253 DLGAP5 SAMD11 VWA3A MAP3K1 THY1 GUCA1A GALNT5 GLIPR1L2 THSD7A TNFSF15 HELB LIMCH1 CILP2 AFAP1L1 RND3 SYTL5 DDR2 C2CD4D SLC37A1 LRCOL1 ANGPTL1 IGFBP6 LSAMP C1GALT1C1L TSLIG3C AHI1 SEC23A SELENOP FGF7 TRIL CXADR LRRN1 SLC41A2 MMP12 EPHB3 CPAMD8 LRRIQ3 POU2F3 FAM171A1 HLA-B NEIL1 SLC26A4 IFNLR1 ZNF396 SGCA ELN ST8SIA4 RPSA COL27A1 ZNF334 MT1G GALNT16 DGKG MEGF6 PLCB1 ST3GAL1 LOXL4 GGT1 PENK WNT7B INSYN2A ABCG2 CCDC159 AS3MT TBC1D8B MMP11 TNFSF18 NR4A3 GPR180 NRK KCNS3 BMAL2 SPACDR ZNF365 ZNF732 KLHL15 CFAP58 GYG2 SAA1 CHN2 EHHADH C11orf86 TMEM254 GNG7 VSIG8 OSR2 GATA2 ID2 DAPK1 KCNJ14 EHF LRFN1 GEM MSC ESRP2 PRR15 EGLN3 SCN9A ZPLD1 ADHFE1 RFLNA IL12A CDH4 PLAC9 SFRP1 MISP SERTAD4 KBTBD3 ADAMTS1 SHF BCAT2 IFIT1B ODAD4 VWA7 USP43 PARD6A PNMA8A NGEF TAGLN3 TSPOAP1 ADAM23 GRIP2 NUSAP1 EPS8L1 SLC49A3 FAHD2B SYT1 ADGRF4 TESMIN PODN SLC6A15 PTGIR BRCA2 DMTN ZNF713 C14orf93 PLPP4 A2M DPYSL4 EPHX4 MAGEE1 MICALL2 SLC27A6 FHIT PRCD OGN CXCL3 DBP ABCB9 SLC67A1 TXNDC16 KNL1 PALM2AKAP2 MYBPH GPX3 TEX9 ZBTB7C CCDC188 ASPM COL10A1 SCRG1 SAXO2 POP1 SLAIN1 CYSLTR2 HPD SPP1 ENPP2 HAPLN3 PDIK1L CSRNP1 SYT8 GALNT12 LRCH2 SLC19A3 EPDR1 CYP2S1 ZKSCAN7 IL17RD OCLN POU2F2 GFPT1 PNMA8B ZSCAN31 PAPPA LIMK2 HOXB5 TNFSF10 TRHDE RHOBTB2 HAUS5 TREH EYA1 B4GALNT1 SCIN ITGAE MAP6 ATP8B3 VWF RARRES1 NOG GSAP TP53TG5 MARK1 KLHDC9 LSMEM1 KRT5 APBA2 ECHDC3 KRT8 DNAJB9 MYH7 BUB1B SAMD13 OSR1 H4C3 TMEM184A NIPAL4 ACKR4 ACE STK32A RTL5 NPM2 FOSB SDCBP2 IL1A CKAP2L CHRNA1 SHISA9 TGFBI TMEM100 CLIC4 COL1A2 AQP5 CNN2 RNF112 RP1L1 ERICH3 IQCC USP53 TLE2 LCTL CCBE1 GEMIN8 RENBP LHB PRR4 RUFY4 ACP5 ANKEF1 XPNPEP2 EVA1A IGFBP1 EGR3 ODAD1 SLC7A5 BLNK DUSP19 ST3GAL6 NOCT PCED1B TAGLN EPHB6 CAPS TPM1 WNT2B SORBS2 PRRT1 OMD BOC CD200 FSTL1 CXCL8 DCN CDC6 MFAP5 PAK6 SHCBP1 DSC3 TENM4 ROBO2 MPZL2 MESP1 FZD7 MACROD2 ELFN2 ACLY TNXB NR4A1 KCNE1 LRRN2 SCUBE3 CIRBP SAT1 RHCG LOXL3 CRISPLD2 TYMS CCNB2 ACO1 KANK3 MAPK15 NYAP1 LDAF1 IKBIP AMIGO2 ANGPTL5 KRT75 IL21R INPP5J EIF1B CD79B SLC9A3 CD70 C22orf15 DIO2 MMEL1 DOK5 LYPD1 LAMC2 ZNF397 ASPN LYNX1 AIF1L LNP1 SYN1 UPF3B RPS6KA1 SLC6A9 ABCA9 MAMDC4 ARHGAP4 DNMT3B FAM124A RERG DNAL4 MYOZ3 BCL7A RETREG1 GLRB FLNC MAP1A C7 KRT14 GLA ALG10B HEPH SERPINB5 SMARCA1 EGFL7 ADGRG1 SH2D2A GLI1 CYTL1 CREB5 HAND2 DTX1 KIAA0825 RRM2 INSR CYSLTR1 LY6K NWD1 MCOLN2 ASS1 TTC22 ABL2 KRT17 SH3TC2 HMGB3 DOCK9 SPHK1 NKX2-1 SSTR2 PDE4D EYA4 HID1 IL13RA2 PTPRJ C6 KRT79 ATP1B1 ALDH18A1 KCNQ4 ORC1 ANKS1B SACK1B RNF180 PRELP ANKRD65 PPP1R14A SHANK2 CDH3 CYP4X1 AADAC ADGRG6 CFAP299 COL5A3 TNFAIP6 OLFM2 SFN GALNT6 INAVA RAB6B NUDT6 RANBP3L TTC39A SLCO2A1 ARRDC4 DTNB FGF10 CA5B NUDT14 C1QTNF5 ISM2 PRSS27 ACTG2 IMPG2 LMO2 ACACB ZNF362 TCHH ABCA3 FGD6 EFNA1 CCN5 SLC25A10 SP4 CR1L ROBO3 NR4A2 CFAP263 CORO6 BCAN FAM241B CFHR3 PITPNM3 CSRNP3 STPG1 GBE1 ANGPTL2 CA2 SLC16A10 EID2B AJUBA SERPIND1 RAB17 RAET1E NANS MCAM MCM10 BTBD8 MYPN IL17RE MAGED1 NPTX1 ICAM5 PLSCR2 BICDL2 ASB16 RUMY1 ZBED3 HHAT B3GNT7 MATN1 RELN RRAS2 MEP1B FOXM1 IRX5 CNTNAP3 SPTBN2 ADGRF1 GPR160 TINCR STRIP2 PBK C19orf33 ID4 DPYS RGS9 HMGCR LYRM9 EPHA5 ZNF681 HIVEP2 EBF2 SLC25A47 DCST2 TNFSF13B SPAG5 CRADD SCG2 CUL4B IGSF3 FAM193B ALCAM DNM3 TSPAN2 CD180 AK7 FOLR1 POLQ CCL5 NALCN CD1D C1QTNF12 E2F8 PAFAH1B3 XIRP1 HDDC3 PEX11G GLUD2 GPC5 MYO1D CST6 TMEFF2 CPXM2 H1-3 PRG4 SFMBT2 MAB21L2 ZMAT1 COL9A3 GALNT14 ASB9 ADAMTS8 EIF2AK3 IL18R1 ABHD2 TSPYL4 SLC45A3 MMP28 LRRC2 ISLR PAIP2B TMEM151A TRIP13 PGM2L1 RIMS3 SMCO2 SCARA5 IL18BP RBM38 VWDE NIPAL1 VAT1L PTGES ASTE1 HES4 BHMT2 AKR1C1 PADI2 FRMD4B ZNF285 LOX ARG2 ARHGEF35 RGS4 ZNF333 LFNG ASCL2 SERPINB2 NPFFR1 CAVIN2 ANKRD6 CACNB4 CXCL6 KDELR3 SYTL1 CCDC85C CRACDL ZNF287 PLXDC2 TMEM217 CSMD2 RAB11FIP4 TFPI2 CCDC88B DEF6 CENPA TSNARE1 PTGER3 CDR2 HCN2 VWA5A ROGDI ALDH3A2 PYCR1 PAX6 ZC3H6 GPER1 SMOC1 EFNB2 HMMR MEOX2 SGO2 ACSL4 CCDC200 CD34 ACOT11 CIROP ARVCF SLAMF9 CXCL9 CCDC88C CX3CL1 FOXO1 NME5 KDR FRRS1 LAPTM5 RNFT2 TMEM171 CDT1 ADAM8 MYO5C TXNDC5 CATSPER1 EFNA5 BZW1 USP6 APOE TGFBR2 CLIC2 TTLL1 DUSP4 ZNF704 CDH8 PLEKHA7 CHST6 CPVL GGT5 FDXACB1 SCN1A UNC13A ERMARD CYP27B1 COPS8 ETS2 PABPC5 CBX2 KIF5C SMOX CERKL ABI3BP ZNF429 MGAT5B ALDH3A1 OTX1 NEFH COL4A4 COL5A1 B9D1 SGO1 HBEGF STRBP PIK3C2B CTH SPINT2 KIF14 DEPTOR P4HTM KHDRBS3 C1orf56 HHIPL2 PLCG2 SLITRK6 GAREM1 GRB14 F2RL3 NT5DC3 CECR2 SEC14L5 NR3C2 ABCC1 CLCF1 TVP23C-CDRT4 PTX3 PDE4B ARHGDIB LAMC3 IQGAP3 IL17D GAS2L3 CAPN11 TUBB2A DIRAS3 CITED4 BBOX1 GPR39 SP6 MUCL1 CDCA2 ZBTB38 LDLRAD2 TESC ABCC6 ANKRD18A LYVE1 EBF3 IL36R FPGT-TNNI3K B3GALT9 PRPF40B FN1 GPRC5A TFAP2A DRC11 CCL7 LRP1 YPEL1 LLGL2 MMP13 ZNF578 DDX21 SACK1F TOP2A CDCA5 CCDC141 CPEB4 EDN1 KBTBD8 DNAJB5 STX1B H1-2 ADGRF5 EDNRB TYSND1 LEP CDC50B CDH6 TTC6 G0S2 OPRL1 TNS3 CCL20 MAN1A1 PRAG1 VANGL2 TMC1 SLC19A2 AMIGO1 PLA2G2A BEX1 EEIG1 RAD51 SLC66A3 KLK10 RRBP1 KHK PEAK1 HMOX1 IL33 DSEL ITGAV ZNF433 ELAPOR2 GAS7 FICD PDE1A B3GNT5 LRRC20 INTU PKP3 NHLRC1 CERS4 PLEKHS1 ANO1 KRT15 TACSTD2 CLBA1 WSCD1 SEPTIN3 RASEF KCNAB3 CRIP2 HAP1 MRPS24 TMED7-TICAM2 SLIT3 ZNF804A ARHGAP33 ZNF442 RHOU ACOD1 CDS1 BCL11A NOVA2 PXDN ACVR2B CACNB3 CENPH CACNA1G NPPC TROAP SYCE1L PI16 GPRASP2 ZNF658 MROH6 CTSD GH1 PTK2B LRRC32 AKR1C2 NCAPG TMEM233 S100A3 MYOM1 ITGA2 SNAP25 SLC25A23 INSIG1 DHRS9 ZP3 SMIM1 CENPM DUOX1 CCDC74A NLRP10 NCKAP5 WDR97 SSTR1 PANX1 RFLNB GCHFR RPS6KA3 EFHD1 SLC36A4 IRX1 HGF RAB27A TMEM255B GPR4 PLPPR4 DCDC1 SCHIP1 UNC5D ST6GALNAC2 DMD KCNC3 PER3 SLC16A5 RTN1 CHAC1 NKAIN1 CYTH4 PRKAA2 GPC6 TWIST2 SMPD3 TP63 NOX5 NGFR GALM DIPK1B CREG2 GTSE1 FBN2 WDR62 ZNF185 PAK3 EPHA7 BAIAP3 CDC25C P2RX6 MEDAG CCDC18 AKR1B1 TACR2 NFE2 IVNS1ABP MPZL3 JMJD7-PLA2G4B ARMH4 ALOX5 KIAA1671 GCNT4 SRM MKI67 BACH2 C9 PARD6B MBOAT1 HACD1 PODXL JUN CLSPN PAX9 S100A4 CREB3L4 CHST15 GATA3 ANXA5 SLC4A3 EMP2 RBP4 CFAP54 TMEM42 PCDH19 GRIK2 RHCE AGTR1 EMB DUSP23 FAM78A MSLN VMAC PCSK1 BDH1 SORT1 TCN1 CREM EPGN ADAP2 PARPBP TF TNRC6C ICA1 TSHZ2 CAMKK1 CCIN TNFAIP2 ARL4C PRRG4 KCTD14 MT1F PCLAF ZFP36 SIDT1 FANCF CCR7 ITPRIP VDR ATP2B4 SIGLEC15 ACKR3 MUC13 KCNK15 SDHAF4 IER3 WNK4 SEMA6C CADM1 ERRFI1 RASSF1 ARL14EPL FAP CDKL2 DUSP10 BATF SLC1A2 DRC10 GPRC5B C3orf70 CCDC80 CRABP2 LRRC61 MTHFD2 MINAR1 INHBA MORN4 MATCAP2 CCL11 POLI KRT23 CGB7 MLPH CPNE4 TMEM81 KCNN3 SYP SCAMP5 FLRT3 ETNK2 MGAT4A SIPA1L2 MYO5B PC COL12A1 DUSP1 MAP2K6 CHAD CFAP91 BMF KCNQ5 IGDCC4 FAM162B CTF1 C1orf74 LITAF GNA15 NUDT7 ADM ANKRD45 COL6A3 FZD3 KCNJ12 KLLN IRX4 CLDN11 EEF1G MGLL CRYM HSPA5 SULF2 MMP15 PDZD4 SPANXN4 MANSC1 LRRC8C AKAP12 CHCHD10 TSPAN33 CEACAM1 ITGA11 MAP2 IL1RAP GOLGA4 C1QTNF4 BMP4 CKB PPP1R15A H2BC18 RCAN2 RPS10-NUDT3 FXYD6 TK1 EVPL CTSC XG FSBP PLPP2 SPTSSA MAP10 PF4V1 PLA2G4B ANXA3 GRIA3 TGFA STK32B GPBAR1 AXIN2 NLGN1 TPD52 FKBP7 PLAGL1 ZNF449 S1PR3 CASP12 DNMBP CCDC150 MT1A DSG3 HSPA6 RAD54B SNORC CACNA2D3 PCDHGA3 PAXX SLC26A2 TMEM178A RGS18 CLDN4 TMEM59L ARHGEF3 ITGA6 KRT86 C6orf141 LRRC75A APCDD1 ADAM22 C4B PGM3 ADAMTS9 CXCL2 SFXN2 PARP15 KLF10 NCAPH CDC42BPG RHPN1 SMPDL3B ROBO4 KLHL41 WNT16 TDO2 TNFRSF10D BPI ZNF860 NHSL2 CDC25A KIF18B FGF20 ROR2 CLMN FUNDC2 S100B ACVR1C TXNDC2 IL6 ALDH5A1 MCTP2 ISM1 FST PABPC1 FUZ FOXP4 LRFN5 ELAVL2 CHI3L2 HAS3 CLCA2 AURKA RNF212 TXLNB RTL10 ZNF844 IGF2BP1 EPN3 ADCY10 RORB H2AC8 H4C5 GJA4 CDH20 TDRKH SLC29A1 CYYR1 CD74 ISL1 HLA-DMA CYP24A1 FBLN2 ENPP1 TRABD2A PLEKHB1 SHC3 TNS4 PEAK3 PCDHGA4 CACNB2 NFKB1 RCSD1 LIPG ZNF18 AFF3 CFI SCN7A ESM1 OPLAH BMP6 SGCD ANXA10 ENGASE PLP1 MTX3 COL22A1 GLB1L3 SLC47A1 CSDC2 CENPE SLC39A7 FAM180A FBXO16 TMEM25 SYNPO CCDC121 TJP3 XYLT1 CLIC6 KTN1 MACIR HEXD RSPO2 CXCL10 DAW1 MCF2L2 PTP4A3 SLC27A1 CCDC28B ST6GALNAC3 DSC2 CEP55 ARSB RGS20 IL1B MASP1 PAQR6 CFB FBF1 C5 EZH1 TCN2 MAF CHMP4C PRDM1 NDRG4 CYS1 MELTF GJA3 CISH PAWR SLFN12L IGSF9 PRR11 PNPLA7 ERBB3 PFKFB3 TFAP4 ZNF763 HSH2D FASN MMP23B FILIP1L FKBP1A ICAM1 BAIAP2L2 STS ECM2 BMP5 BEAN1 HSD17B14 KCNK6 OMA1 REC8 SDR42E1 HSD17B8 OLFML1 SYT13 LIPT1 GPC2 FOXA1 RCN3 STK33 RORC KCNE3 RMI2 AP1S2 ALK ADGRE2 PRPH MANEAL L3MBTL4 GNAZ UBE2C IRF6 SLC5A3 DIAPH3 L1CAM TMEM106A SCN1B PITX1 GABBR2 PLK1 TFCP2L1 LZTS1 SLC26A8 DMRTA2 HYAL3 PKP2 TMEM8B NRGN BHLHA15 FGFBP2 MOCOS CENPK RIPK4 MDFI SCNN1A EYA2 CNN1 FAM78B FOXF1 PLXDC1 HSD11B1 TFRC LGR4 PICK1 TMSB4Y AKAP5 RGS12 LMTK3 TTK SERTM2 SYBU HM13 CACNA1H ACSS1 TUBB2B NCMAP LGALS3BP ADH1B IBSP KCNH5 DUSP7 TXNRD1 TFEB C11orf96 LIPA STX11 PCSK1N ZBED8 GCNT2 GINS4 PTPN6 RARB RGCC ADRA1B ZSCAN23 PDGFB TSPAN11 SLC16A14 CLEC2D FNDC5 ZNF460 SPACA9 CHDH CENPF ABCC2 PTDSS1 RNF144B SHROOM2 PDK4 SOX7 CDH19 ITGB2 PPP1R9A IRAK1BP1 TENT5B ACCS BCO1 PTPRR CHL1 KIF23 UCHL1 ZNF608 C17orf100 WTAP SH3RF2 KRT6B ZBTB3 ADGRB2 F2RL2 SYT12 DPT SPIRE2 NDUFV2 DNAH10 CXCL5 PLPP1 MAP4 FMO2 RPL22L1 SHC2 HRCT1 PCK1 CGREF1 VILL RBP1 SLC38A3 H1-4 LIF PNCK CLK2 SLC16A13 CNKSR1 PTPRU CCDC9B TSTD1 EGR1 PPP1R3C FXYD1 KIF20A ANK2 ANLN KRT18 QPCT ANKRD1 MYO15B IL34 ZFPM2 SERPINB4 LRRN3 ATP6V0E2 BCAT1 SGK1 ITGA3 FADS1 NFATC2 GPR162 FOLR3 CLEC3B SLC38A4 MUC5AC IFI27 SERPINF2 CIMAP1B LRRC59 PTGDR TRIB2 PYROXD2 TLCD4 PLAT DMKN CHST3 GCKR ARTN KLHL30 SOX2 RIBC1 JAM2 MMP10 NEDD4 TNFRSF8 CIITA CKS2 MST1R CPE DUSP6 DUSP5 INHA CD248 SCNN1D LMNTD2 KIF4A IL1RN EPB41 LAMA2 CFD PAQR5 RPSA2 ATG16L2 SAMD12 CDC42EP3 RFESD TTL DSG2 CAP2 CALCRL GSDMC CELF2 DNAJB4 TNC P4HA3 C11orf87 PCSK2 NPTXR ASTN2 PDPN DACH1 BCHE SEPTIN4 CASS4 TM7SF2 CEMIP SACK1A KRABD2 LCN2 MMP3 SGPP2 DUSP8 INSC SLC3A2 ANK1 C3 STIL TSLP SPOCK3 GRIP1 KCNE4 MC1R TINAGL1 RGL4 TRMT9B PDGFA NCAM2 RGMA AREG SLC9B1 RRAD PLEKHG3 CPEB2 SLC2A13 SPAG8 ITGB8 ST8SIA6 GFAP SEC14L4 AGMO FAM227A TFAP2C ARHGAP6 INKA2 NUF2 GIPR SEC24A CCDC61 FAM107A ADAMTS15 SEC24D WARS1 CTSH TMEM177 STK17A HAVCR2 DUSP16 NRROS GPR137C CD79A IFNL1 ROS1 ACBD4 PSMC3IP BDNF TM4SF18 CCDC74B RTL9 SKA3 CSGALNACT1 ARAP3 NTSR1 IL36B KCNF1 FUCA1 MEST SFTPB CCNO PDE3A SLC8A3 SLC2A6 CLDN5 SPINT1 NCAM1 KIAA1755 MYOM3 NR1D1 PTGS2 DHRS3 CD24 SACK1D IL33R PDGFRL PTPN20 ACP6 FANCE EPHX2 VAMP8 TM4SF1 NCR3LG1 OPN1SW VCAN DRC3 NID2 C2CD4B PLCXD2 ZFP62 ZNF766 PRSS21 CRLF1 GSTO2 RASD1 GPSM3 TLX1 SPINK1 HLA-DOB AGMAT C3orf52 TRAM1L1 IGSF10 PDZK1IP1 CCNP GRIK1 SLC25A18 DES FCRLA CD93 B4GALT6 PLEKHH1 CCL2 ZMYND12 SEMA6A CDC20 ENTPD2 B4GALT1 JPH1 CRYZL2P-SEC16B PTGDS SMO TUB CYP7A1 HTR1B ADH1C SLC47A2 TNNT1 KIF2C IFNB1 PPP1R1C SLC39A14 RND1 CREB3L1 FCRL6 ALDH1A1 FABP3 PRKN FHL1 LGI4 UGGT1 SOCS2 HEATR4 MAGT1 NOVA1 TRIM9 TLR5 IL11 DNAI3 SLC16A11 LAMA3 TNFRSF10C KRT7 TRPM8 NNAT CCN4 ADGRV1 KLRC2 MIA PLBD1 PTHLH PKP1 NUP210 APOBEC3B CARD10 SLC60A1 VWCE PRICKLE1 NCF2 PLA2G4C LIN7B PAQR4 SLC2A9 SCN4B CDH23 CLYBL SLFN11 ATP2B1 EREG CYP1A1 GDF6 RAD21L1 VWA1 LRATD2 PABPC4L DLGAP1 TMCO6 PTGS1 ACTR3C KRT81 DNAH5 KLHDC7B KIAA0040 CPZ CD55 MAP3K8 LGR6 LMAN1 APOC1 GRB7 RNF43 ELFN1 NETO1 INHBB CDO1 ARB2A PITX3 SPON1 ADAMTS4 RIPK2 SLC16A9 NBEA SPEG NXPH4 KCNE5 MKX AKAP19 TNFRSF9 INPP5D MDK LSP1 BLVRB CBX7 LPAR3 PER2 ST6GAL1 RAET1G RASGRF1 ATP8B4 SPARC JPH2 PLEKHH2 RARRES2 GIPC2 ZBP1 TMEM17 FOXI1 CNKSR2 MYOC AJAP1 RGS1 ALS2CL FAM222A RCAN1 DEPDC1 DGAT2 NAP1L2 H2AC25 FOXC1 C2orf66 INHBE LRRC37A IGF2 TNFRSF21 SPMAP2L C10orf90 EPB41L4A UCN ERFE ALDH2 NEFM C15orf62 FMOD SLC37A2 KCNN4 TMEM145 BIRC5 KYAT1 CLTRN MTMR8 COL3A1 FLT1 CYP11A1 HSPB6 AHNAK LIPE ZNF774 HJURP NPAS3 HYAL1 EPPK1 CCND2 LRRC15 IL24 SLC13A4 KRT16 PODNL1 EVI2A CFAP46 TMEM200C TNFAIP3 PI15 DOK7 NAP1L3 PHGDH DTNA ANO9 RP1 ME1 SPECC1 PCDH1 GK PDE3B NPHP1 STXBP2 C1orf116 METTL27 STXBP6 VGF SOX21 RBM44 IQANK1 RRAGD RASSF10 RNF144A MAP3K9 H4C8 SOX11 PPARG TBX6 CYP51A1 PLCH2 ABLIM2 TC2N PRSS35 ATP23 TSPAN13 PLD1 SOX8 GRIN2A ADAMTS2 RSPO3 NEURL1 PTTG1 B3GALT1 PRXL2A KIF5A LCP2 IL1R2 KIF6 PRKCH HSPG2 RAB3B MAFF MYH15 COL8A2 FGFBP1 GCG HMGCS1 NPNT ATAD3C LHFPL1 PDE10A FGL2 ABCB1 TPRG1 SULT1C2 TTC9 PIMREG BEGAIN UGDH SBSN ACTBL2 APOA1 CCR1 CDKN3 ADAM12 SIX2 OLFML2A MYBL2 VSTM2L KAZALD1 NR2F2 MAMSTR NBL1 CAND2 BCL2L2-PABPN1 SOD2 KCNK2 KCNH3 ZFP92 SPTBN5 KMT5C HERPUD1 TPX2 CACFD1 ELOVL7 CCNB1 EPHB4 CD83 TMPRSS9 NOX4 BDKRB1 ERBB4 H4C12 VAV3 TMOD1 CSPG5 ADCK2 SLC16A12 RNF122 CCNJL KRT39 SVEP1 CDHR3 RASSF8 CATSPERT ATF3 NUAK1 GPD1 CDH2 TCEA3 DCLRE1A RHOBTB1 PRR5 SPTBN4 CELSR1 SCUBE2 IDO1 SWSAP1 NOXA1 PRDM6 EME1 MSX1
Column: pone.0320427.s003.xlsx-S2_Table-Unnamed_10

Genes (41): CCL5 RMI2 MMP13 DGKG CALCRL EPHX4 B3GNT7 CIMAP1B NCF2 SFXN2 KCNQ5 RP1L1 KRT75 ST8SIA4 SP6 CFAP54 PLEKHA7 LGALS3BP CEACAM1 CFB BCO1 PGAP3 ZBP1 BMP4 IL24 ACSS1 HLA-B SLC49A3 KIF6 TCN2 PODXL IFI27 MST1R CX3CL1 KCNQ4 CFI PRR15 KLHDC7B PAK3 CLTRN HSH2D
Column: pone.0320427.s003.xlsx-S3_Table-Table_S3_Full_List_of_PGAP3-Upregulated_Genes_in_Normal_Human_Bronchial_ASM_Found_in_PGAP3-Regulated_NHBE_Reference_Data_Set

Genes (151): SLC38A4 CCL5 MAP6 MLPH GRB7 SYT8 KRT15 BCL7A HEY1 SLC16A14 BACH2 KIAA0040 EZH1 HLA-B PAXX MPZL2 CAPS PRRT1 PTGDS PLPP2 CLYBL TLE6 AMIGO2 B4GALNT1 ZSCAN31 PER2 CNN2 MARVELD2 CCL7 CADM1 CTSD HOXB5 KRT16 CHAD GNA15 GPSM3 NOXA1 PLEKHH1 KRT17 RFLNA CMTM8 KCNN3 CDC42BPG KRT39 TJP3 CST6 ENTPD2 LMNTD2 APOA1 TP63 MYCBPAP RAB17 ARG2 CD70 SP6 PIK3C2B C1orf56 WNK4 KRT14 CIRBP LGR6 VDR IL1RAP SGCA CCR7 CATSPER1 BCL2 CREB3L4 HSD17B8 ANKRD6 MCAM PLXDC1 PKP1 SERPINB4 VWA7 CHMP4C KRT23 MYBPH VMAC DHRS11 ERBB3 SP4 KRT19 EGFL7 RAB7B PLPP6 KLHL30 DOCK9 ETNK2 CFB ZNF704 RNF144A PEAK3 SLC25A23 SEMA6C TLE2 GLI1 ITGA3 DCST2 KIF5A ITGB8 C4B COPS8 IL24 TM7SF2 PITX1 DGAT2 PNPLA7 FXYD6 SLC60A1 CCL11 ECHDC3 RORC GNG7 C1orf116 ANO9 FCMR PCED1B RMI2 LRRN2 TPM1 HAP1 PCSK4 ZSCAN23 TDRKH MAMDC4 PKP3 SLC45A3 OSBPL7 C2CD4D LRRC32 TPD52 CIITA SCN1B TNS4 TMCC2 GSDMC CCDC88B SERPINB5 SHC2 INAVA GATA3 ATP8B3 RRAGD MPZL3 MISP PGAP3 ABCB9 TMEM25 MMP28 EPN3
Column: pone.0320427.s003.xlsx-S4_Table-Table_S4_Full_List_PGAP3-Upregulated_Genes_in_Normal_Human_Bronchial_ASM_Found_in_the_UK_BioBank_Asthma_Reference_Data_Set

Paper: PMC11936287
